Paper: PMC5339694
Source: Rummagene, which extracts columns of genes from supplementary tables. Genes are given as human symbols even where the study used another organism, and not in the table's order.

Column: srep43238.nxml--Gene
Caption: of statistical significance (Fig. 1). In multivariate analysis, eight proteins were associated with steatosis (**Table 2**)  Logistic regression model for NAFLD using selected protein biomarkersACY1SHBGCTSZMETGSNLGALS3BPCHL1SERPINC1
Genes (8): CTSZ, CHL1, SERPINC1, GSN, LGALS3BP, ACY1, SHBG, MET
